Source: Rummagene, which extracts columns of genes from supplementary tables. Genes are given as human symbols even where the study used another organism, and not in the table's order.

Genes (6): BAG6 MSH5 GPANK1 CLIC1 C6orf47 PRB3
Column: 41598_2023_Article_37217.pdf-0-Unnamed_1

Paper: PMC10281985
